Paper: PMC10166770
Source: Rummagene, which extracts columns of genes from supplementary tables. Genes are given as human symbols even where the study used another organism, and not in the table's order.

Column: v1.xml-Table_1-Gene
Genes (5): CYP1A1 CYP1A2 CYP1B1 GAPDH IDO1
